Paper: PMC5166523
Source: Rummagene, which extracts columns of genes from supplementary tables. Genes are given as human symbols even where the study used another organism, and not in the table's order.

Column: v1.xml-Table_1-Gene
Genes (6): IL17D, IL21, IL25, IL36B, IL6, IRF8

Column: v1.xml-Table_2-Gene
Genes (7): IL10, IL13, IL15, IL16, IL20, IL25, STAT3
